Paper: PMC9325341
Gene lists read by software from the paper's tables and supplementary files (Rummagene). Names were converted to human gene symbols, whatever the organism studied; row order is not kept.

Column: 8446629.f1.docx-1-Target
Caption: Supplementary Table S1: primers used in the present study. Supplementary Table S2: antibodies used in the present study. Supplementary Figure S1: CBFB mRNA expression across breast cancer cell lines (50) divided into primary and metastatic-derived breast cancer. The expression level data were downloaded from the cBioPortal website. CBFB levels were not different between the groups. NS: not significant. Supplementary Figure S2: STUB1 (E3 ligase) associated with CBFB which overexpress after silencing CBFB. Western blot raw data: Supplementary Figure S3: full-sized blots of Figure 2(a). Supplementary Figure S4: full-sized blots of Figure 2(d). Supplementary Figure S5: full-sized blots of Figure 3(c). Supplementary Figure S6: full-sized blots of Figure 4(a). Supplementary Figure S7: full-size blots of Figure 4(c). Supplementary Figure S8: full-sized blots of Figure 4(d). Supplementary Figure S9: full-size blots of Figure 4(f). Supplementary Figure S10: full-sized blots of Figure 4(h)  Click here for additional data file
Genes (6): CD63 GAPDH SPP1 CD9 CD44 CBFB
